Paper: PMC8756514
Gene lists read by software from the paper's tables and supplementary files (Rummagene). Names were converted to human gene symbols, whatever the organism studied; row order is not kept.

Column: main.nxml--Unnamed_0
Caption: 2 for all the erythroid TFs (p < 8.1E−4) but GATA1 (p = 0.18) (**Table 2**)  Variant-level transcription factor (TF) motif enrichment analysisAll RBCT variantsKLF1KLF6MAFBGATA1IRF1IRF8
Genes (6): GATA1, IRF1, IRF8, KLF1, KLF6, MAFB
